Source: Rummagene, which extracts columns of genes from supplementary tables. Genes are given as human symbols even where the study used another organism, and not in the table's order.

Genes (14): AKT1, CCND1, CDC42, ERBB2, FASN, GAPDH, GRB2, HSP90AA1, HSP90B1, HSPA8, PIK3R1, PRKAR1A, PTPRF, RAB5B
Column: fonc-14-1371792.nxml-Table_3-Genes; DataSheet1.pdf-2-Genes

Paper: PMC11424607
